Paper: PMC8578027 (part 3 of 4)
Gene lists read by software from the paper's tables and supplementary files (Rummagene). Names were converted to human gene symbols, whatever the organism studied; row order is not kept.

Column: mmc16.xlsx-ubiquitylome_result_of_NSP3-ove-ubiquitylome_result_of_NSP3-overexpression
Caption: Supplementary Table S6
Genes (2290): AAAS, AAR2, AARS1, AASDHPPT, ABCB6, ABCC1, ABCE1, ABCF1, ABCF2, ABHD17A, ABHD2, ABI2, ABRAXAS1, ABRAXAS2, ACAT2, ACBD3, ACBD6, ACLY, ACO1, ACSL3, ACSL4, ACTB, ACTC1, ACTL6A, ACTR10, ACTR2, ACTR3, ACTR6, ACTR8, ADAM10, ADAM9, ADAR, ADD1, ADH5, ADISSP, ADO, ADRM1, ADSL, ADSS2, AFF4, AGO3, AHCY, AHCYL1, AHSA1, AIFM1, AK2, AK6, AKAP12, AKR1A1, AKR1B1, ALDH9A1, ALDOA, ALG5, ALKBH5, ALYREF, AMBRA1, AMD1, AMMECR1L, AMOT, AMOTL1, ANAPC10, ANAPC16, ANAPC7, ANKFY1, ANKLE2, ANKRD13A, ANKRD46, ANKRD54, ANKZF1, ANP32A, ANP32B, ANP32E, ANTXR2, ANXA11, ANXA2, ANXA5, ANXA6, ANXA7, AP1M1, AP2B1, AP2M1, AP2S1, AP3M1, AP3S1, AP3S2, APBB1, APEH, APEX1, APEX2, API5, APLP2, APOL2, APPL1, APRT, ARCN1, ARF3, ARF4, ARF5, ARF6, ARFGAP1, ARFIP2, ARHGDIA, ARIH1, ARIH2, ARL1, ARL14EP, ARL15, ARL2, ARL2BP, ARL3, ARL4D, ARL6IP1, ARL6IP5, ARL8B, ARMC6, ARPC1A, ARPC2, ARPC3, ARPC5, ARV1, ASCC3, ASF1B, ASH1L, ASNS, ASXL2, ATAD1, ATF7, ATF7IP, ATG101, ATIC, ATOX1, ATP1A1, ATP2A2, ATP2B4, ATP2C1, ATP5MG, ATP5MK, ATP6V0D1, ATP6V1A, ATP6V1D, ATP6V1E1, ATP6V1F, ATP6V1G1, ATP9A, ATR, ATXN10, ATXN2, ATXN2L, ATXN3, AUP1, AURKB, AZIN1, B4GAT1, B9D1, BAG1, BAG2, BAG5, BAG6, BANF1, BAX, BAZ1A, BAZ1B, BAZ2A, BBS10, BBS2, BBS4, BCAP31, BCAT1, BCCIP, BCL2L1, BCL7A, BCL7C, BCLAF1, BCOR, BET1, BET1L, BEX4, BIRC5, BIRC6, BLVRA, BLVRB, BMI1, BMPR1A, BOD1, BOD1L1, BOLA2, BRAP, BRCC3, BRI3BP, BRIX1, BRMS1L, BROX, BSDC1, BSG, BTF3, BTF3L4, BTN2A1, BTN2A2, BUB1, BUB3, BUD23, BUD31, BYSL, BZW1, BZW2, C11orf98, C19orf53, C1D, C1orf115, C2orf76, C3orf38, C5orf15, C5orf24, CA2, CA8, CAB39, CACYBP, CAD, CALCOCO2, CALR, CAND1, CANX, CAPN15, CAPRIN1, CAPZA1, CAPZA2, CAPZB, CARM1, CASC3, CASP3, CBR1, CBS, CBX1, CBX3, CBX5, CCAR1, CCDC124, CCDC138, CCDC14, CCDC28A, CCDC28B, CCDC43, CCDC47, CCDC50, CCDC6, CCDC71L, CCDC77, CCDC8, CCDC86, CCNA2, CCNC, CCNT1, CCP110, CCT2, CCT3, CCT4, CCT5, CCT6A, CCT7, CCT8, CCZ1, CD320, CD99, CDC123, CDC20, CDC34, CDC37, CDC42, CDC42SE1, CDC45, CDC50A, CDC5L, CDC7, CDC73, CDIP1, CDK1, CDK11B, CDK2, CDK4, CDK5RAP3, CDK6, CDO1, CDYL, CELF1, CELF2, CENPB, CENPF, CENPH, CENPI, CENPK, CENPQ, CEP131, CEP170, CEP250, CEP290, CEP55, CEP78, CETN2, CETN3, CFAP20, CFAP221, CFAP298, CFAP36, CFDP1, CFL1, CGGBP1, CHAC1, CHAF1B, CHCHD3, CHD4, CHEK1, CHIC1, CHIC2, CHMP1A, CHMP1B, CHMP2A, CHMP2B, CHMP4A, CHMP4B, CHORDC1, CHTOP, CIAPIN1, CIP2A, CIRBP, CKAP2, CKAP5, CKB, CKS1B, CKS2, CLCC1, CLDN12, CLIC1, CLIC4, CLINT1, CLNS1A, CLP1, CLTA, CLTC, CLTCL1, CLUH, CMAS, CMIP, CMPK1, CMSS1, CNBP, CNOT9, CNP, CNTN4, COA3, COL6A6, COMMD4, COMMD8, COPA, COPB1, COPB2, COPE, COPG1, COPS2, COPS3, COPS5, COPS6, COPS7A, COPS7B, COPZ1, CORO1B, CORO1C, COX6B1, CPNE1, CPNE3, CPSF3, CPSF6, CPSF7, CPT1A, CRABP2, CREB1, CREBBP, CREBZF, CRIPT, CRYZ, CRYZL1, CS, CSDE1, CSNK1A1, CSNK1E, CSNK2B, CSPG5, CSRP2, CSTB, CSTF1, CSTF2, CSTF2T, CSTF3, CTBP2, CTDSPL2, CTH, CTNNA1, CTNNA2, CTNNB1, CTNNBIP1, CTNND1, CTPS1, CTR9, CTTN, CUEDC1, CUEDC2, CUL1, CUL2, CUL3, CUL4B, CUL5, CUL7, CYB5A, CYB5B, CYB5R3, CYP51A1, CZIB, DARS1, DARS2, DBI, DBNL, DCAF13, DCAF5, DCAF7, DCPS, DCTN2, DCTN3, DCTN4, DCTN5, DCUN1D1, DCUN1D5, DCXR, DDA1, DDB1, DDI2, DDIT4, DDOST, DDT, DDX1, DDX17, DDX18, DDX19A, DDX20, DDX21, DDX23, DDX24, DDX39A, DDX39B, DDX3X, DDX46, DDX47, DDX5, DDX6, DEGS1, DEK, DESI1, DESI2, DFFA, DHFR, DHRS7, DHX15, DHX29, DHX9, DIAPH1, DIMT1, DIP2B, DIRAS1, DIS3, DIXDC1, DKC1, DNAH10, DNAH17, DNAJA1, DNAJA2, DNAJA4, DNAJB1, DNAJB2, DNAJB4, DNAJB6, DNAJC7, DNAJC8, DNAJC9, DNHD1, DNM2, DNMT1, DNMT3A, DNTTIP1, DPY19L4, DPY30, DR1, DRC2, DRG1, DSG2, DST, DSTN, DTL, DTNA, DTX2, DUS3L, DUSP14, DUSP3, DUT, DVL2, DYNC1H1, DYNC1I2, DYNC1LI1, DYNC1LI2, DYNLL1, DYNLRB1, DZIP3, EAPP, EBNA1BP2, ECD, ECPAS, EDF1, EDRF1, EEA1, EEF1A1, EEF1B2, EEF1D, EEF1G, EEF2, EEF2K, EFHD2, EFTUD2, EGLN1, EHD4, EHMT1, EIF1, EIF1AD, EIF1AX, EIF1B, EIF2A, EIF2B1, EIF2B2, EIF2B3, EIF2S1, EIF2S2, EIF2S3, EIF3A, EIF3B, EIF3C, EIF3D, EIF3E, EIF3G, EIF3I, EIF3J, EIF3K, EIF3L, EIF3M, EIF4A1, EIF4A2, EIF4A3, EIF4B, EIF4E, EIF4E2, EIF4EBP1, EIF4G1, EIF4G2, EIF4G3, EIF4H, EIF5, EIF5A, EIF5B, ELAVL1, ELL, ELOC, ELP1, ELP2, ELP3, EMC6, EMC8, EMD, EMG1, EML3, ENAH, ENO1, ENO2, ENSA, ENY2, EPB41L2, EPB41L5, EPN1, EPN2, EPRS1, EPS15, EPS15L1, ERBIN, ERCC1, ERCC6, ERGIC3, ERH, ESD, ESYT1, ETF1, ETFB, EVC, EWSR1, EXOC4, EXOSC10, EXOSC3, EXOSC5, EXOSC7, EXOSC8, EXOSC9, EYA1, EZH2, EZR, F2R, FAAP20, FABP5, FADS2, FAF1, FAF2, FAIM, FAM241A, FAM50A, FAM91A1, FANCD2, FANCI, FANCL, FARP2, FARSA, FARSB, FASN, FAU, FBL, FBRS, FBXO42, FDPS, FEM1B, FEN1, FH, FHL1, FHL2, FHL3, FIP1L1, FKBP1A, FKBP3, FKBP4, FKBP5, FLOT2, FMR1, FN3KRP, FNBP1, FOXC1, FRA10AC1, FRG1, FTSJ3, FUBP1, FUBP3, FUS, FXR1, G2E3, G3BP1, G3BP2, GABARAPL2, GABPA, GADD45A, GANAB, GAPDH, GAPVD1, GAR1, GARIN5A, GART, GATAD2A, GATAD2B, GBE1, GCC2, GCLM, GCN1, GDI2, GDPD1, GEMIN8, GFPT1, GFUS, GGA1, GGA3, GGCT, GGPS1, GID8, GIGYF2, GINS1, GINS2, GJA1, GKAP1, GLA, GLIPR2, GLO1, GLUL, GLYR1, GMFG, GMNN, GMPS, GNA11, GNAI2, GNAI3, GNAS, GNB1, GNB1L, GNB2, GNE, GNG12, GNG5, GNG7, GNL2, GNL3, GNPDA1, GOLGA7, GOLM1, GOPC, GORASP2, GOSR1, GPATCH4, GPI, GPKOW, GPN1, GPN3, GPRASP2, GPRASP3, GPS1, GRB2, GRWD1, GSK3A, GSPT1, GSTM3, GSTO1, GSTP1, GTF2B, GTF2F2, GTF2H2C, GTF2H5, GTF2I, GTF3C1, GTF3C2, GTF3C3, GTF3C4, GTPBP4, GYS1, H1-0, H1-10, H1-2, H1-4, H2AC18, H2AC20, H2AC6, H2AX, H2AZ2, H2BC12, H2BC13, H2BC5, H2BC9, H3-3A, H4C1, HACD3, HAT1, HAUS1, HAX1, HBS1L, HCFC1, HDAC1, HDAC2, HDGF, HDGFL2, HECTD1, HELLS, HERC1, HERC2, HEY1, HGS, HIF1A, HIF1AN, HILPDA, HINT1, HINT3, HIP1R, HIVEP1, HK2, HLTF, HMBS, HMG20B, HMGA1, HMGA2, HMGB1, HMGB2, HMGB3, HMGN1, HMGN2, HMGN5, HMOX1, HMOX2, HNRNPA1, HNRNPA2B1, HNRNPA3, HNRNPAB, HNRNPC, HNRNPD, HNRNPDL, HNRNPF, HNRNPH1, HNRNPH3, HNRNPK, HNRNPL, HNRNPLL, HNRNPM, HNRNPR, HNRNPU, HNRNPUL1, HNRNPUL2, HPF1, HPRT1, HSD17B10, HSD17B11, HSD17B12, HSD17B7, HSDL1, HSP90AA1, HSP90AB1, HSP90B1, HSPA13, HSPA14, HSPA1A, HSPA4, HSPA4L, HSPA5, HSPA6, HSPA8, HSPA9, HSPB1, HSPBP1, HSPH1, HTATIP2, HTATSF1, HTT, HUWE1, HYOU1, ICE1, IDI1, IFNGR1, IGF1R, IGF2BP1, IGF2BP3, IGSF3, IKBKG, ILF2, ILF3, ILK, ILRUN, IMPACT, IMPDH1, IMPDH2, ING5, INSR, INTS13, INTS14, INTS2, INTS3, INTS7, IPO4, IPO5, IRF2BP1, IRF2BP2, IRS4, ISL1, IST1, ITCH, ITGB1, ITM2B, ITM2C, ITSN2, JADE1, JAK1, JMJD4, JOSD1, JPT1, JUN, KARS1, KAT2A, KAT5, KCMF1, KCTD10, KCTD18, KCTD3, KCTD5, KDM1A, KDM3A, KDM3B, KDM5C, KHDRBS1, KHSRP, KIDINS220, KIF1A, KIF23, KIF2C, KIF7, KLHDC3, KLHL11, KLHL13, KLHL23, KLHL9, KLRG2, KMT2A, KPNA1, KPNA2, KPNA4, KPNA6, KPNB1, KRR1, LAMTOR1, LAPTM4A, LARP1, LARP4, LARP4B, LARS1, LASP1, LATS1, LBR, LDAF1, LDB1, LDHA, LDHB, LEO1, LGMN, LIG3, LIN7A, LIN7C, LLGL2, LMNA, LMNB1, LMNB2, LRBA, LRRC40, LRRC41, LRRC57, LRRC8B, LRRD1, LRWD1, LSM12, LSM14A, LSM4, LSM5, LSM6, LSM7, LSS, LTA4H, LTV1, LUC7L, LUC7L2, LUC7L3, LYAR, LYPLA1, MACROH2A1, MACROH2A2, MAD1L1, MAD2L1, MAD2L2, MAEA, MAGED1, MAGED2, MAGED4, MAGOH, MAP1B, MAP2K2, MAP2K3, MAP3K21, MAP3K7, MAP4, MAP4K4, MAPK14, MAPK6, MAPRE1, MAPRE2, MARCKS, MARCKSL1, MARK1, MASTL, MAT2A, MAT2B, MATR3, MAX, MAZ, MBIP, MBLAC2, MCL1, MCM10, MCM2, MCM3, MCM3AP, MCM4, MCM6, MCM7, MCMBP, MCTS1, MDC1, MDH1, MDN1, MEA1, MEAF6, MED20, MED22, MED27, MED4, MED6, MED9, METAP2, METTL6, MFN1, MFN2, MGA, MGRN1, MIB1, MID1, MIEF1, MIF, MINDY3, MIOS, MIS18A, MIX23, MKI67, MKLN1, MKRN1, MKRN2, MLF1, MMS22L, MNAT1, MOAP1, MOB1B, MOCS2, MORC2, MORC3, MORF4L1, MORF4L2, MOV10, MPHOSPH6, MPRIP, MPZL1, MRE11, MRPL20, MRPL53, MRTO4, MSH2, MSH6, MSI1, MSI2, MSL2, MSMO1, MSN, MT2A, MTA1, MTA2, MTARC1, MTHFD1, MTHFS, MTMR12, MTPN, MTR, MTREX, MTURN, MTX1, MUL1, MYC, MYCBP, MYDGF, MYH10, MYH9, MYL6, MYO6, MYSM1, N4BP1, NAA10, NAA15, NAA50, NACA, NAE1, NANS, NAP1L1, NAP1L4, NAPA, NASP, NAT10, NBR1, NCAPH, NCBP2, NCKAP1, NCR3LG1, NCS1, NDC1, NDE1, NDFIP2, NDUFA1, NDUFA8, NDUFB10, NDUFB4, NDUFB6, NEDD4, NEDD4L, NEDD8, NEFM, NEK2, NEK6, NEK7, NEK9, NELFE, NEURL4, NEXMIF, NF2, NFATC3, NFRKB, NFX1, NFXL1, NFYC, NGLY1, NIF3L1, NIFK, NIP7, NISCH, NKRF, NME1, NME2, NME7, NMNAT1, NMT1, NOAZFP, NOB1, NOL11, NOL7, NOLC1, NOMO2, NONO, NOP14, NOP53, NOP56, NOP58, NOSIP, NPC1, NPDC1, NPM1, NR2F2, NRAS, NRDC, NSD2, NSDHL, NSFL1C, NSUN2, NTMT1, NTPCR, NUB1, NUCKS1, NUCLEOLIN, NUDC, NUDT12, NUDT16L1, NUDT21, NUDT4, NUDT5, NUMA1, NUMB, NUP107, NUP133, NUP153, NUP155, NUP160, NUP188, NUP35, NUP37, NUP43, NUP50, NUP54, NUP62, NUP85, NUP88, NUP93, NUP98, NUS1, NUSAP1, NUTF2, NVL, NXF1, OARD1, OBI1, OCRL, ODF2, OFD1, OGA, OGFOD1, OGFR, OGT, OLA1, OPN1MW, ORC6, OSBP, OSGEP, OSTM1, OTUB1, OTUD1, OTUD5, OTUD6B, P4HA1, P4HB, PA2G4, PABPC1, PABPC4, PABPC4L, PABPN1, PAFAH1B2, PAICS, PAIP2, PALM2AKAP2, PAPSS1, PAPSS2, PARK7, PARN, PARP1, PARP2, PAWR, PBK, PBRM1, PBX3, PCBP1, PCBP2, PCBP3, PCBP4, PCGF6, PCLAF, PCM1, PCMT1, PCMTD2, PCNA, PCNP, PCNT, PCYT1A, PDAP1, PDCD11, PDCD2, PDCD5, PDCD6IP, PDE12, PDIA3, PDLIM1, PDLIM7, PDRG1, PDS5A, PDS5B, PDXK, PEA15, PEAK1, PEBP1, PELO, PELP1, PES1, PEX19, PEX3, PEX7, PFDN1, PFDN2, PFDN5, PFDN6, PFKFB2, PFKFB3, PFN1, PFN2, PGAM1, PGAM5, PGD, PGK1, PGM1, PGP, PGRMC1, PHB1, PHB2, PHF10, PHF2, PHF5A, PHF6, PHGDH, PHIP, PHLDA3, PHPT1, PI4K2A, PIBF1, PICK1, PIK3CA, PIN1, PIN4, PIP4K2C, PIP4P1, PIP5K1A, PIP5K1C, PITPNB, PJA1, PJA2, PKM, PKP4, PLA2G4A, PLAA, PLCXD1, PLD3, PLEC, PLEKHA1, PLEKHA7, PLEKHB2, PLK1, PLRG1, PLS3, PLSCR1, PMAIP1, PMF1, PML, PMM1, PMPCA, PMS2, PMVK, PNMA1, PNMA2, PNMA8A, PNN, PNO1, PNP, POGK, POLA2, POLD1, POLE, POLE3, POLH, POLI, POLK, POLR1A, POLR1C, POLR1E, POLR2A, POLR2B, POLR2E, POLR2F, POLR2G, POLR2J, POLR3A, POLR3B, POM121, POP4, POP7, PPA1, PPAN, PPAT, PPIA, PPIB, PPID, PPIE, PPIH, PPIL3, PPIL4, PPM1B, PPM1G, PPP1CA, PPP1CB, PPP1CC, PPP1R11, PPP1R14B, PPP1R2, PPP1R8, PPP2CA, PPP2CB, PPP2R1A, PPP2R2A, PPP3CA, PPP3R1, PPP4C, PPP4R2, PPP6R1, PPP6R3, PRC1, PRCC, PRDX1, PRDX2, PRDX4, PRDX6, PREPL, PRIM1, PRKAR1A, PRKAR1B, PRKAR2A, PRKAR2B, PRKCI, PRKCSH, PRKDC, PRMT1, PRMT9, PROSER1, PRPF19, PRPF3, PRPF31, PRPF4, PRPF40A, PRPF6, PRPF8, PRPS1, PRPS1L1, PRPS2, PRPSAP1, PRRC2C, PRXL2B, PSAT1, PSIP1, PSMA1, PSMA2, PSMA3, PSMA4, PSMA5, PSMA6, PSMA7, PSMB1, PSMB2, PSMB3, PSMB4, PSMB5, PSMB7, PSMC1, PSMC2, PSMC3, PSMC3IP, PSMC4, PSMC5, PSMC6, PSMD1, PSMD10, PSMD12, PSMD13, PSMD14, PSMD2, PSMD3, PSMD4, PSMD7, PSMD8, PSMD9, PSME3, PSMF1, PSMG1, PSMG2, PSMG3, PSRC1, PSTPIP2, PTBP1, PTBP3, PTER, PTGES3, PTMA, PTOV1, PTP4A1, PTP4A2, PTPA, PTPN23, PTRH2, PTS, PTTG1, PTTG1IP, PUF60, PUM1, PUS7, PWP1, PYCR3, PYGL, QNG1, QRICH1, RAB11FIP5, RAB14, RAB1A, RAB35, RAB3GAP1, RAB3GAP2, RAB5A, RAB5B, RAB7A, RAB8A, RAB9A, RABGEF1, RABGGTB, RABL3, RAC1, RACGAP1, RACK1, RAD18, RAD21, RAD23A, RAD23B, RAD50, RAD54L2, RADX, RAE1, RALA, RALGPS2, RALY, RAN, RANBP1, RANGAP1, RANGRF, RAPH1, RARS1, RASGRF2, RBBP4, RBBP5, RBBP6, RBBP7, RBIS, RBM12, RBM14, RBM17, RBM22, RBM26, RBM28, RBM34, RBM39, RBM4, RBM8A, RBMS1, RBMX, RBPJ, RBSN, RBX1, RCC1, RCC2, RCN1, RCN2, RCOR3, RDH11, RDH16, RDX, RECQL, REEP5, RERE, REXO2, RFC2, RFC3, RFC4, RFWD3, RGPD3, RHEB, RHOA, RHOB, RHOT1, RIDA, RING1, RIOK1, RIOK2, RIOK3, RIOX2, RLIM, RNASEH2A, RNF111, RNF114, RNF115, RNF122, RNF125, RNF126, RNF138, RNF14, RNF149, RNF166, RNF167, RNF17, RNF185, RNF187, RNF2, RNF213, RNF216, RNF220, RNF24, RNF25, RNF31, RNF34, RNF40, RNF5, RNH1, RO60, RPA1, RPA2, RPA3, RPF1, RPIA, RPL10, RPL10A, RPL11, RPL12, RPL13, RPL13A, RPL14, RPL15, RPL17, RPL18, RPL18A, RPL19, RPL22, RPL23, RPL23A, RPL24, RPL26, RPL27, RPL27A, RPL28, RPL29, RPL3, RPL30, RPL31, RPL34, RPL35, RPL35A, RPL36, RPL36A, RPL38, RPL4, RPL5, RPL6, RPL7, RPL7A, RPL7L1, RPL8, RPL9, RPLP0, RPLP1, RPLP2, RPN1, RPP14, RPP30, RPRD1A, RPS10, RPS11, RPS12, RPS13, RPS14, RPS15, RPS15A, RPS16, RPS17, RPS18, RPS19, RPS2, RPS20, RPS21, RPS23, RPS24, RPS25, RPS26, RPS27, RPS27A, RPS29, RPS3, RPS3A, RPS4X, RPS5, RPS6, RPS7, RPS8, RPS9, RPSA, RRAGA, RRAGC, RRAS2, RRBP1, RREB1, RRM1, RRM2, RRP15, RRP7A, RSL1D1, RSL24D1, RSRC2, RTCB, RTKN, RTL8A, RTL8B, RTRAF, RUFY1, RUMY2, RUSF1, RUVBL1, RUVBL2, RYBP, S100A10, S100A11, SAAL1, SAC3D1, SACK1D, SAE1, SAFB, SAFB2, SALL2, SAMHD1, SAP18, SAR1A, SARNP, SART1, SBDS, SBNO1, SC5D, SCAF1, SCAF11, SCAF4, SCAMP1, SCAMP3, SCAMP4, SCD, SCYL3, SDC2, SDCBP, SDE2, SEC11A, SEC13, SEC14L1, SEC22B, SEC23IP, SEC31A, SEC61A1, SEC61G, SEC63, SELENOS, SEPHS1, SEPTIN6, SEPTIN7, SERBP1, SERF2, SESN2, SET, SETD4, SF1, SF3A1, SF3A2, SF3A3, SF3B1, SF3B2, SF3B3, SF3B5, SF3B6, SFN, SFPQ, SFT2D2, SFT2D3, SGPL1, SGTA, SH3BGRL3, SH3BP5, SH3GL1, SH3GLB1, SHANK2, SHISA8, SHMT1, SHPK, SINHCAF, SIRT1, SIVA1, SKIC8, SKP1, SLBP, SLC12A7, SLC15A4, SLC16A1, SLC19A1, SLC1A3, SLC1A5, SLC20A1, SLC23A2, SLC25A11, SLC25A5, SLC29A1, SLC2A1, SLC35B2, SLC35E1, SLC38A2, SLC39A3, SLC3A2, SLC43A1, SLC43A2, SLC46A1, SLC5A6, SLC6A15, SLC6A6, SLC7A1, SLC7A11, SLC7A3, SLC7A5, SLX9, SMAD4, SMAD5, SMARCA2, SMARCA4, SMARCA5, SMARCAD1, SMARCB1, SMARCC1, SMARCC2, SMARCD1, SMARCE1, SMC1A, SMC2, SMC3, SMC4, SMIM14, SMN1, SMU1, SMYD3, SNAP29, SNAP47, SNAPC5, SND1, SNRNP200, SNRNP40, SNRNP70, SNRPA, SNRPA1, SNRPB, SNRPB2, SNRPC, SNRPD2, SNRPD3, SNRPE, SNRPF, SNRPG, SNU13, SNW1, SNX17, SNX27, SNX3, SNX6, SOD1, SON, SORD, SPAG9, SPART, SPAST, SPC24, SPECC1L, SPEN, SPG21, SPOP, SPRTN, SPRYD3, SPTAN1, SPTY2D1, SQSTM1, SREK1IP1, SRGAP2, SRI, SRP14, SRP54, SRP68, SRP72, SRP9, SRPK1, SRPRA, SRPRB, SRRM1, SRRM2, SRRT, SRSF1, SRSF11, SRSF3, SRSF5, SRSF7, SRSF8, SRSF9, SS18, SSB, SSNA1, SSR2, SSR3, SSR4, SSRP1, SSU72, ST13, STAG2, STAM, STAM2, STAMBP, STARD9, STAT3, STEAP3, STEEP1, STIP1, STK11IP, STK25, STK26, STMN1, STMN2, STRAP, STUB1, STX12, STX17, STX3, STX4, STX8, STXBP2, STXBP3, SUB1, SUFU, SUGP2, SUMO1, SUMO2, SUMO3, SUPT16H, SUPT4H1, SUPT5H, SUPV3L1, SURF6, SUV39H1, SVBP, SYAP1, SYMPK, SYNCRIP, SYS1, TAB1, TACC3, TAF1B, TAF5L, TAF7, TAGLN2, TALDO1, TAP2, TARDBP, TARS1, TASOR, TBC1D15, TBC1D23, TBC1D25, TBC1D31, TBC1D7, TBCA, TBCB, TBL1XR1, TBL2, TCAF1, TCEA1, TCEAL1, TCEAL4, TCEAL8, TCEAL9, TCEANC2, TCERG1, TCP1, TDP2, TECR, TES, TEX10, TFAP2A, TFAP4, TFG, TFIP11, TFRC, TGS1, THAP11, THOC3, THOC6, THOC7, THUMPD1, THYN1, TIAL1, TIGD5, TIMCC, TIMM10, TIMM8B, TIMP4, TIPIN, TIPRL, TJP1, TK1, TKT, TLE1, TLE3, TLE5, TLN1, TM9SF3, TMA7, TMED3, TMED5, TMED9, TMEFF1, TMEM106B, TMEM115, TMEM127, TMEM165, TMEM192, TMEM31, TMEM45A, TMEM59, TMEM68, TMEM9, TMPO, TMSB10, TMUB1, TMX1, TNFAIP1, TNKS, TNPO1, TNPO2, TOLLIP, TOM1, TOM1L1, TOM1L2, TOMM20, TOMM34, TOMM7, TOMM70, TOP1, TOP2A, TOPORS, TP53, TP53BP2, TPD52, TPD52L2, TPGS2, TPI1, TPM3, TPM4, TPMT, TPR, TPT1, TRA2A, TRAF4, TRAFD1, TRAPPC1, TRAPPC13, TRAPPC2L, TRAPPC5, TRAPPC6B, TRIB1, TRIM11, TRIM23, TRIM25, TRIM26, TRIM27, TRIM28, TRIM32, TRIM4, TRIM44, TRIM5, TRIM65, TRIP12, TRIR, TRMT112, TSEN34, TSG101, TSN, TSNAX, TSPYL1, TSR2, TSR3, TTC1, TTC4, TTC8, TTC9C, TTLL12, TTLL4, TTYH3, TUBA1B, TUBA1C, TUBAL3, TUBB, TUBB4A, TUBG1, TXLNA, TXLNG, TXN, TXNDC17, TXNIP, TXNL1, TXNL4A, TXNRD1, TYMS, U2AF1, U2AF2, U2SURP, UAP1, UBA1, UBA2, UBA3, UBA52, UBA6, UBAC1, UBAP1, UBAP2L, UBASH3B, UBC, UBE2A, UBE2C, UBE2D3, UBE2E1, UBE2E2, UBE2F, UBE2G1, UBE2G2, UBE2I, UBE2K, UBE2L3, UBE2M, UBE2N, UBE2O, UBE2R2, UBE2S, UBE2T, UBE2V1, UBE2V2, UBE2Z, UBE3A, UBE4B, UBFD1, UBL4A, UBL7, UBQLN1, UBQLN2, UBQLN4, UBR5, UBR7, UBXN1, UBXN4, UBXN6, UBXN7, UCHL1, UCHL5, UCK1, UCK2, UFC1, UFD1, UHRF1, UIMC1, UNC45A, UPF1, UPF2, UPK3BL1, UQCRB, UQCRH, URB1, USF1, USO1, USP1, USP10, USP13, USP14, USP15, USP16, USP20, USP22, USP24, USP25, USP28, USP3, USP30, USP33, USP34, USP36, USP37, USP38, USP42, USP47, USP48, USP5, USP7, USP9X, UTP15, UTP18, UTRN, UXT, VAMP3, VAMP7, VAMP8, VAPB, VARS1, VAT1, VBP1, VCL, VCP, VCPIP1, VDAC1, VDAC2, VDAC3, VHL, VIM, VPS13A, VPS13C, VPS25, VPS26A, VPS35, VPS39, VPS45, VPS4B, VRK1, VTI1B, WARS1, WDHD1, WDR12, WDR18, WDR26, WDR35, WDR36, WDR41, WDR43, WDR44, WDR45B, WDR48, WDR5, WDR6, WDR74, WDR77, WDR82, WIPI2, WLS, WRAP73, WRNIP1, WTAP, WWOX, WWP1, XAB2, XIAP, XPC, XPO1, XPO5, XPO6, XRCC1, XRCC5, XRCC6, XRN2, YARS1, YBX1, YBX3, YEATS4, YIPF3, YIPF4, YLPM1, YOD1, YTHDF2, YTHDF3, YWHAB, YWHAE, YWHAG, YWHAH, YWHAQ, YWHAZ, YY1, ZBTB11, ZC3H11A, ZC3H14, ZC3H15, ZC3HAV1L, ZC4H2, ZCCHC12, ZCCHC3, ZDHHC13, ZDHHC20, ZFAND5, ZFAND6, ZFP64, ZFR, ZFY, ZFYVE16, ZFYVE28, ZIC2, ZKSCAN8, ZMAT2, ZMPSTE24, ZMYM1, ZMYM3, ZMYM4, ZNF12, ZNF121, ZNF146, ZNF207, ZNF24, ZNF280C, ZNF326, ZNF33B, ZNF354A, ZNF451, ZNF460, ZNF462, ZNF580, ZNF586, ZNF598, ZNF620, ZNF629, ZNF664, ZNF687, ZNF706, ZNF768, ZNF775, ZNF777, ZNF780A, ZNF84, ZNG1F, ZNHIT6, ZNRD2, ZPR1, ZRANB1, ZRANB2, ZUP1, ZWINT, ZZEF1

Column: mmc14.xlsx-Sheet1-Unnamed_4
Caption: Supplementary Table S4
Genes (96): ABCC1, ACAD9, ACAT1, ALG13, ARL6IP6, ATG9A, ATP13A1, ATP5F1B, ATP5F1E, ATP5MG, ATP5PB, ATP5PD, B3GALT6, BTAF1, CDK5RAP3, CERS2, CHPT1, CLCC1, COQ8B, CSDE1, DENND11, DHRS7, DNAJC11, DNAJC19, EBP, ECI1, ECSIT, EMC3, ERLEC1, FADS2, FAM8A1, FANCD2, FANCI, GALNT1, GPX8, HMOX2, HOOK2, HS2ST1, HS6ST2, HSPA9, IPO11, L2HGDH, LCLAT1, LRRC8D, LTN1, MIB1, MRPS2, MRPS25, MRPS27, MRPS5, MTHFD1L, NDUFS2, NPLOC4, ODR4, PABPC1, PABPC4, PIGO, PRKACA, RAB34, RABL3, RANBP6, RBX1, REEP5, RETREG3, RFT1, RPL39, SAAL1, SDF4, SIGMAR1, SIL1, SLC27A2, SLC30A7, SLC39A14, SLC7A6, SPNS1, SPTLC2, SURF4, TAF4, TBL2, THADA, TIMM8B, TM9SF2, TM9SF3, TMT1B, TRIM59, TTC27, TTI1, UBE2G2, UNC50, USP34, VMP1, VPS13A, VPS16, XPOT, YIPF4, ZNF148
